Source: Rummagene, which extracts columns of genes from supplementary tables. Genes are given as human symbols even where the study used another organism, and not in the table's order.

Genes (532): ABCA1, ABHD14A, ABHD5, ACSL1, ACSL4, ACTA2, ADA, ADA2, ADAMTS2, ADARB1, ADGRE2, ADGRG1, ADGRG3, ADM, AGTPBP1, AIM2, AKR1B1, ALOX5, ALOX5AP, ALPK1, ALPL, AMPH, ANKRD22, ANKRD36, ANXA2R, ANXA3, AP5B1, APH1B, APMAP, AQP9, ARG1, ARHGEF3, ARHGEF40, ATP11B, ATP5MC2, ATP6V0E2, ATP6V1C1, ATP8B2, ATP9A, B4GALT5, BASP1, BAZ1A, BCL11B, BCL2, BCL2A1, BCL6, BIN1, BIRC3, BMX, BPI, BUD23, C12orf57, C1RL, C1orf226, C3AR1, CA4, CACNG6, CAMKK2, CAMP, CARD16, CASP4, CASP5, CCL5, CCND2, CCNJL, CCR3, CCR7, CD160, CD163, CD177, CD2, CD247, CD27, CD3D, CD3E, CD4, CD5, CD58, CD6, CD7, CD74, CD81, CD96, CDC25B, CDK5RAP2, CDKN2D, CEACAM1, CEACAM4, CEBPB, CEBPD, CEP19, CES1, CFAP68, CFLAR, CHCHD10, CHIC2, CIB1, CIRBP, CLC, CLEC4D, CLEC4E, CLIC3, CLSTN1, CLYBL, CNIH4, CPA3, CPD, CR1, CREB5, CRISPLD2, CSF2RA, CSGALNACT2, CST7, CTSW, CUTA, CUX1, CXXC5, CYP1B1, CYRIB, CYSTM1, DAAM2, DDX18, DDX24, DDX47, DDX60L, DNMT1, DOCK10, DRAM1, DUSP1, DYSF, E2F3, ECHDC2, ECHDC3, EEF1B2, EEF1G, EIF3F, EIF4E3, ENTPD1, EOMES, EPHX2, ERGIC1, ESYT1, ESYT2, ETS1, ETS2, EVL, EXOC6, F5, FAR2, FBL, FBXL5, FBXO31, FCAR, FCER1A, FCER1G, FCGBP, FCMR, FCRLA, FGFBP2, FGR, FKBP5, FLNB, FLOT1, FLOT2, FLT3LG, FNBP4, FNDC3B, FOLR3, FPR1, FPR2, FRAT1, FUT7, FXYD5, GADD45A, GAR1, GAS7, GEMIN4, GIMAP5, GIMAP7, GK, GLOD4, GNAI3, GNLY, GOLGA8B, GPAT3, GPER1, GPR141, GPR18, GPR183, GPR84, GRAMD1A, GRAP, GRINA, GTPBP6, GYG1, GZMA, GZMB, GZMK, GZMM, H2AC18, H2AC19, H2AC20, H2AC21, H2AJ, H2BC21, H2BC5, HAL, HDAC4, HDC, HINT1, HK2, HK3, HLA-DMA, HLA-DPA1, HMGB2, HNRNPH1, HOPX, HP, HPSE, HSP90AB1, HSPA1A, HSPA8, HYCC2, ICAM2, ID3, IDI1, IL11RA, IL18BP, IL18R1, IL18RAP, IL1R1, IL1R2, IL1RN, IL2RB, IL32, IL4R, IL7R, IMPDH2, IRAG1, IRAK3, IRF2BPL, IRS2, ITGAM, ITGB7, ITK, ITM2A, ITM2C, ITPR3, KCNJ15, KCNJ2, KIF1B, KLF12, KLHL2, KLHL3, KLHL8, KLRB1, KLRG1, KRTAP19-6, LAGE3, LAMP2, LAX1, LBH, LCK, LDHB, LEF1, LFNG, LILRA3, LILRA5, LILRA6, LILRB3, LIMK2, LIN7A, LMNB1, LPIN1, LRG1, LRIG1, LSMEM1, LTB4R, LTBP3, LY9, LY96, MAD1L1, MAL, MAN2A2, MANSC1, MAP3K2, MAPK14, MARCKSL1, MATK, MCEMP1, MCOLN2, MCTP2, MDC1, MEGF9, METTL9, MGAM, MGAM2, MICAL2, MIF, MKNK1, MMP25, MMP9, MSL3, MSRB1, MTF1, MTHFS, MTMR3, MXD4, MYBPC3, N4BP2L2, NAMPT, NBDY, NCF4, NCR3, NELL2, NFATC2IP, NFE2, NFIL3, NFKBIA, NFKBIZ, NIBAN1, NIPAL3, NKG7, NKTR, NLRC4, NOP53, NPL, NQO2, NRBF2, NSMF, NSUN7, NTN3, NUP210, OLAH, OLFM4, ORM1, OSBPL1A, OSM, PABPC4, PADI4, PCED1B, PCNX1, PDZD8, PEBP1, PFKFB2, PFKFB3, PFKFB4, PGD, PGLYRP1, PGS1, PHC2, PHF21A, PHTF1, PIEZO1, PIK3IP1, PINK1, PLAAT4, PLBD1, PLEKHF1, PLPP2, PLSCR3, PLXDC2, PPP1R3D, PPP3CC, PPP4R1, PRF1, PRKCH, PRKCQ, PROK2, PRSS33, PRUNE2, PSTPIP2, PTEN, PTGDR2, PTPRCAP, PYGL, QPCT, QSOX1, RAB24, RAB32, RALB, RASGRP1, RBM47, RBMS1, RBP7, REPS2, RETN, RFTN1, RGL4, RNF144B, RNF149, RNF24, ROPN1L, RPL12, RPL13, RPL13A, RPL14, RPL15, RPL17, RPL18A, RPL22, RPL23, RPL26, RPL35A, RPL36, RPL4, RPL5, RPL7A, RPS13, RPS14, RPS17, RPS20, RPS23, RPS28, RPS3, RPS4X, RPS5, RPS6, RPS8, RPSA, RPUSD2, RRM1, RTN3, RUNX3, S100A11, S100A12, S1PR5, SAE1, SAMSN1, SAP30, SBK1, SBNO2, SCGB3A1, SERPINA1, SERPINA10, SERPINB1, SF3A3, SH2D1A, SH3GLB1, SIGLEC5, SIPA1L2, SIRPB1, SKAP1, SLA, SLAMF1, SLC11A1, SLC22A15, SLC22A4, SLC25A37, SLC26A8, SLC2A11, SLC2A14, SLC37A3, SLC40A1, SLC45A3, SLC49A4, SLC7A6, SLC9A8, SLPI, SMAP2, SNRPD2, SNRPF, SNRPN, SNX3, SOCS3, SPI1, SPOCK2, SRPK1, ST3GAL4, ST6GALNAC3, STAG3, STAMBPL1, STAT4, STK17B, STMN3, STOM, STX3, SULT1B1, TCEA3, TDRD9, TECR, TGFA, TIMP2, TLE5, TLR2, TLR4, TLR5, TLR8, TMEM109, TMEM204, TMIGD3, TNFAIP6, TNFRSF25, TNFSF13B, TNFSF14, TOMM7, TP53I3, TPST1, TRABD2A, TRAPPC6A, TRIM25, TRPM6, TSPO, TTC3, TXK, TXN, UBASH3A, UBE2G2, UBE2H, UBE2J1, UBTD1, UBXN2B, UGCG, UPP1, USB1, USP32, VASP, VNN1, VNN2, VPREB3, VSIG4, VSIR, WDR54, WSB1, XPO6, YOD1, ZAP70, ZDHHC19, ZNF281, ZNF337, ZNF438, ZNF90
Column: 12883_2021_2156_MOESM1_ESM.xls-GSE36791-test-sig-Symbol
Caption: according to the criteria of FDR < 0.05 and |logFC| ≥ 0.5 (Supplementary Table **S1**)  Additional file 1: Supplementary Table S1. The list of significantly differentially expressed RNAs (DERs) (lncRNA and mRNAs) in SAH samples relative to controls

Genes (168): ACSL1, ADGRG3, AIM2, ALOX5, ALOX5AP, ALPK1, ALPL, ANKRD22, ANXA3, APH1B, APMAP, AQP9, ATP6V1C1, ATP9A, B4GALT5, BASP1, BAZ1A, BCL6, BMX, C1RL, C1orf226, C3AR1, CA4, CASP4, CEACAM1, CEBPB, CEBPD, CFLAR, CHIC2, CLEC4D, CLEC4E, CPD, CR1, CREB5, CSGALNACT2, CST7, CUX1, CYSTM1, DDX60L, DRAM1, DYSF, ENTPD1, ETS2, F5, FCAR, FCER1G, FGR, FKBP5, FLOT1, FLOT2, FNDC3B, FPR1, FPR2, FUT7, GAS7, GK, GPR141, GPR84, GRAMD1A, GYG1, H2AC18, H2AC20, H2AC21, H2AJ, H2BC21, HK3, HP, IDI1, IL18R1, IL18RAP, IL1R2, IL1RN, IL4R, IRAK3, ITGAM, KCNJ15, KCNJ2, KIF1B, KLHL8, KRTAP19-6, LILRA6, LILRB3, LIMK2, LIN7A, LMNB1, LRG1, LTB4R, MAPK14, MCEMP1, MCTP2, MGAM, MGAM2, MKNK1, MMP25, MMP9, MSL3, MSRB1, MTF1, MTHFS, MTMR3, N4BP2L2, NAMPT, NFE2, NFIL3, NFKBIA, NIBAN1, NLRC4, NSUN7, NTN3, OSM, PCNX1, PFKFB2, PFKFB3, PFKFB4, PGD, PGLYRP1, PGS1, PHF21A, PHTF1, PLPP2, PPP1R3D, PSTPIP2, PYGL, QPCT, RAB24, RALB, RBMS1, REPS2, RGL4, RNF144B, RNF24, ROPN1L, S100A12, SAMSN1, SBNO2, SERPINA1, SERPINB1, SH3GLB1, SIGLEC5, SIPA1L2, SLA, SLC11A1, SLC26A8, SLC2A11, SLC2A14, SLC9A8, SOCS3, SPI1, SRPK1, ST3GAL4, STK17B, STX3, TLR2, TLR4, TLR5, TLR8, TNFAIP6, TRIM25, TXN, UBXN2B, UGCG, UPP1, USB1, USP32, VNN1, XPO6, ZNF281, ZNF438
Column: 12883_2021_2156_MOESM4_ESM.xls-cor1-mRNA
Caption: PCC higher than 0.6. A total of 240 pairs meet the requirements (Supplementary Table **S4**)  Additional file 4: Supplementary Table S4. The list of the lncRNA-mRNA pairt with Pearson correlation coefficients (PCC) higher than 0.6

Genes (213): ACSL1, ADGRG3, ADM, AIM2, ALOX5, ALOX5AP, ALPK1, ALPL, ANKRD22, ANXA3, APH1B, APMAP, AQP9, ARG1, ATP6V1C1, ATP9A, B4GALT5, BASP1, BAZ1A, BCL2A1, BCL6, BMX, C1RL, C1orf226, C3AR1, CA4, CARD16, CASP4, CASP5, CD177, CD58, CEACAM1, CEACAM4, CEBPB, CEBPD, CFLAR, CHIC2, CLEC4D, CLEC4E, CNIH4, CPD, CR1, CREB5, CSGALNACT2, CST7, CUX1, CYRIB, CYSTM1, DAAM2, DDX60L, DRAM1, DUSP1, DYSF, E2F3, ECHDC3, EIF4E3, ENTPD1, ETS2, EXOC6, F5, FCAR, FCER1G, FGR, FKBP5, FLOT1, FLOT2, FNDC3B, FPR1, FPR2, FUT7, GADD45A, GAS7, GK, GNAI3, GPR141, GPR84, GRAMD1A, GYG1, H2AC18, H2AC19, H2AC20, H2AC21, H2AJ, H2BC21, HK3, HMGB2, HP, HYCC2, IDI1, IL18R1, IL18RAP, IL1R2, IL1RN, IL4R, IRAK3, IRS2, ITGAM, KCNJ15, KCNJ2, KIF1B, KLHL2, KLHL8, KRTAP19-6, LILRA6, LILRB3, LIMK2, LIN7A, LMNB1, LRG1, LTB4R, MAN2A2, MANSC1, MAPK14, MCEMP1, MCTP2, MGAM, MGAM2, MKNK1, MMP25, MMP9, MSL3, MSRB1, MTF1, MTHFS, MTMR3, N4BP2L2, NAMPT, NFE2, NFIL3, NFKBIA, NIBAN1, NLRC4, NRBF2, NSUN7, NTN3, OSM, PCNX1, PFKFB2, PFKFB3, PFKFB4, PGD, PGLYRP1, PGS1, PHC2, PHF21A, PHTF1, PLPP2, PPP1R3D, PPP4R1, PSTPIP2, PTEN, PYGL, QPCT, RAB24, RAB32, RALB, RBM47, RBMS1, REPS2, RGL4, RNF144B, RNF149, RNF24, ROPN1L, S100A12, SAMSN1, SAP30, SBNO2, SERPINA1, SERPINB1, SH3GLB1, SIGLEC5, SIPA1L2, SLA, SLC11A1, SLC22A15, SLC26A8, SLC2A11, SLC2A14, SLC37A3, SLC40A1, SLC9A8, SMAP2, SOCS3, SPI1, SRPK1, ST3GAL4, ST6GALNAC3, STK17B, STX3, TGFA, TLR2, TLR4, TLR5, TLR8, TMIGD3, TNFAIP6, TNFSF13B, TRIM25, TSPO, TXN, UBXN2B, UGCG, UPP1, USB1, USP32, VNN1, VNN2, VSIR, WSB1, XPO6, ZNF281, ZNF438
Column: 12883_2021_2156_MOESM3_ESM.xls-6module-DEGs-infor-Symbol
Caption: and 215 mRNAs included in the six WGCNA modules is shown in Supplementary Table **S3**  Additional file 3: Supplementary Table S3. The list of significantly differentially expressed RNAs (DERs) included in the 6 WGCNA modules

Paper: PMC8120017
